Paper: PMC4610810
Source: Rummagene, which extracts columns of genes from supplementary tables. Genes are given as human symbols even where the study used another organism, and not in the table's order.

Column: v1.xml-Table_1-Protein
Genes (48): LENG1, SCNM1, PLEK2, MORF4L2, PSMD3, ARHGEF5, DOK4, KLF9, FATE1, DPF3, UFC1, BIRC5, RAB31, BID, MRPL40, KRT8, DTYMK, COX5A, RPS26, SOX5, S100A11, RPS28, ZSCAN16, TCEAL7, PAK5, HBE1, ZNF706, RPS6KB1, ZMYND11, CDK2AP1, NME4, TMSB4X, FSCN1, UBE2B, SSBP1, CHMP2A, MPZ, MAGEB4, ZNF830, STK25, SMN1, MRPL17, CBX8, SPMAP2, IGL, CDCA5, VPS72, LARP1
